Paper: PMC9880036
Source: Rummagene, which extracts columns of genes from supplementary tables. Genes are given as human symbols even where the study used another organism, and not in the table's order.

Column: fphar-14-1050970.nxml--Molecular_targets
Caption: potential targets from three databases were merged. From the step-2 selection, as shown in **Table 2**  Molecular targets for the active compounds from BYDENOS2ABCB1ADORA1ADORA3BCL2A1CASP3CASP9CREB1CXCL12CYP3A4ESR1FOSGSK3BHIF1AHMGB1HSD11B2ICAM1IL6JUNLGALS3MAPK3MMP1MMP2MMP9MPONFE2L2NFKB1P2RY12PLATPLAUPLCG1PTGS2RELATNFTNNI3VCAM1VEGFA
Genes (37): ABCB1, ADORA1, ADORA3, BCL2A1, CASP3, CASP9, CREB1, CXCL12, CYP3A4, ESR1, FOS, GSK3B, HIF1A, HMGB1, HSD11B2, ICAM1, IL6, JUN, LGALS3, MAPK3, MMP1, MMP2, MMP9, MPO, NFE2L2, NFKB1, NOS2, P2RY12, PLAT, PLAU, PLCG1, PTGS2, RELA, TNF, TNNI3, VCAM1, VEGFA
